Paper: PMC10698546
Source: Rummagene, which extracts columns of genes from supplementary tables. Genes are given as human symbols even where the study used another organism, and not in the table's order.

Column: BLOODA_ADV-2023-010158-mmc1.xlsx-Table_S4-Table_S4_Immunophenotyping_panel_by_mass_cytometry_related_to_Figure_4
Caption: Supplemental Tables
Genes (20): BTLA, CCR7, CD160, CD19, CD2, CD200R1, CD226, CD244, CD27, CD28, CD4, CD40LG, HAVCR2, ICOS, LAG3, LAIR1, PTPRC, TIGIT, TNFRSF18, TNFRSF9

Column: BLOODA_ADV-2023-010158-mmc1.xlsx-Table_S9-Unnamed_0
Caption: Supplemental Tables
Genes (758): AACS, ABCA1, ABL1, ABLIM1, ACOXL, ACSS2, ACTA2, ACTG2, ACVR1C, ADAM12, ADAM28, ADAM8, ADGRE1, ADGRG1, AFF3, AGAP1, AIF1, AK5, AKAP5, AKR1C3, ALPK2, ALS2CL, AMDHD1, ANK1, ANK3, ANKRD28, ANKRD34B, ANKRD35, ANKRD55, ANKS1B, ANXA1, ANXA2, APBA2, APBB2, APOBEC3G, APOBEC3H, APOBR, ARHGEF10, ARHGEF12, ARHGEF40, ARMH1, ARPC1A, ARRDC2, ASB2, ASCL1, ASCL2, ASRGL1, ASTN2, ATG7, ATL1, ATP1B1, ATP8A2, ATP9A, AUTS2, B3GAT1, B3GNT5, BACH2, BASP1, BCAS1, BCAT1, BCL2L14, BCR, BEND5, BICDL1, BIVM, BMERB1, BTBD19, C16orf95, C1R, C1orf162, CA8, CACNA1D, CADM1, CALCRL, CAMK1, CAMK4, CAPG, CASP10, CASP9, CASR, CASZ1, CAV1, CBFA2T3, CCDC146, CCDC50, CCDC81, CCL20, CCL3, CCL3L1, CCL4, CCL4L2, CCL5, CCR2, CCR4, CCR5, CCR6, CCR7, CCR8, CCR9, CD101, CD200, CD200R1, CD244, CD248, CD276, CD300A, CD40, CD40LG, CD55, CD70, CD79A, CD80, CD81, CD86, CD8B, CD8B2, CDC50B, CDH1, CDH17, CDH2, CDHR1, CDK14, CDK20, CDK5R1, CDKL2, CDKN1A, CDKN2A, CEACAM1, CEBPA, CELA1, CENPV, CEP128, CFAP45, CH25H, CHGB, CHN1, CHRNA6, CHST12, CIBAR1, CISH, CKAP2L, CLDN1, CLEC7A, CLIC2, CLIC3, CLNK, CLTCL1, CMBL, CMTM8, CNIH3, CNKSR3, CNN3, CNTNAP2, COBLL1, COCH, COL5A3, COL6A2, COL9A2, COLGALT2, CPM, CPNE2, CPNE7, CR1, CR2, CRIP2, CRTAM, CSF1, CSGALNACT1, CST3, CST7, CTHRC1, CTNNA1, CTSH, CTSL, CTSW, CTTN, CTTNBP2NL, CXCL13, CXCR3, CXCR5, CXCR6, CXXC5, CYB561, CYP1B1, CYP7B1, DAB2IP, DBNDD1, DDX51, DGAT1, DGKG, DGKI, DHRS3, DIAPH3, DIP2C, DNAAF9, DNAH8, DNAJB5, DPP4, DRAM1, DTHD1, DTX1, DUSP2, DUSP4, DUSP5, DUSP6, EBI3, ECEL1, ECRG4, EDA, EDARADD, EDN3, EFCAB13, EFNA1, EGLN3, EGR2, EGR3, ELOVL4, EMID1, EMP1, ENC1, ENOX1, ENTPD1, ENTPD2, EOMES, EPAS1, EPHA1, EPHA4, EPHB1, EPOP, ETV1, ETV7, EXPH5, F13A1, F2R, F5, FABP5, FAM149A, FAM167A, FAM174B, FAM3B, FANCA, FANK1, FASLG, FBXO45, FBXO48, FBXW8, FCRL3, FCRL6, FGF13, FGFBP2, FGFR2, FHIT, FILIP1L, FKBP5, FLT1, FLVCR2, FOSL2, FOXB1, FOXP3, FRMD4A, FURIN, FXYD2, FXYD7, FZD3, G0S2, GABARAPL1, GABBR1, GALNT1, GALNT3, GALR2, GAS7, GBP5, GDF11, GEM, GFOD1, GGA2, GJB6, GLB1L2, GLDC, GNA15, GNAO1, GNB4, GNG12, GNG4, GNG8, GNLY, GOLM1, GPA33, GPAT3, GPC3, GPR132, GPR171, GPR25, GPR34, GRB10, GRK3, GSAP, GSDMA, GSK3A, GTPBP8, GZMA, GZMB, GZMH, GZMK, H2AC16, H2BC3, H3C12, HAAO, HAGHL, HAL, HAVCR1, HAVCR2, HCN2, HDAC9, HDGFL3, HEMGN, HES4, HES6, HEY1, HEYL, HIP1, HLF, HMOX1, HOOK1, HPGD, HS3ST3B1, HSPA12A, HSPA1A, HSPA1B, HSPA6, HTRA1, ICA1, ID1, IFI27, IFI44L, IFIT3, IFNG, IGF1R, IGFBP2, IGFBP4, IGFL2, IKZF2, IKZF4, IL10, IL12RB2, IL17A, IL17F, IL17RB, IL1A, IL1R1, IL1R2, IL2, IL21, IL22, IL23R, IL26, IL2RA, IL4, IL4I1, IL7, IL7R, ILDR2, INAFM2, INHBB, IRF4, IRF5, IRX3, ITGA3, ITGA6, ITGB8, JAKMIP1, KANK1, KANTR, KCNG1, KCNK1, KCNK5, KCNQ1, KCNQ5, KIAA0825, KIAA1958, KIF7, KIFC3, KLF2, KLF5, KLHL23, KLRB1, KLRD1, KRT73, KRTAP17-1, KSR2, LACC1, LAG3, LAIR2, LAT2, LAYN, LDHD, LEAP2, LEF1, LEMD1, LFNG, LGALS1, LGALS3, LGMN, LGR6, LHFPL2, LHFPL6, LIF, LIMS2, LMCD1, LMO7, LONRF1, LPL, LRG1, LRP12, LRRC1, LRRC32, LRRN3, LYN, LYPD3, LYST, MAF, MAFB, MAGEH1, MAP1A, MAP1LC3A, MAP3K8, MAP7, MAPK10, MATK, MBOAT2, MCC, MCTP1, MCTP2, MEF2C, MEGF6, MEOX1, METAP1D, METRNL, MGARP, MGST2, MICAL2, MME, MMP17, MMP23B, MMP28, MMP9, MPND, MPP7, MSC, MT1E, MTUS1, MVB12B, MYADM, MYC, MYO15B, MYO5C, MYO6, MYO7A, MZB1, N4BP3, NCF4, NCOA1, NCR3, NELL2, NET1, NFIA, NIBAN1, NINJ2, NKG7, NME4, NOD2, NOG, NOMO1, NPIPB11, NR1D1, NR3C2, NREP, NRIP2, NRP1, NTN4, NTRK3, NUDT10, NUDT11, OASL, OR4D1, OSM, OTUD1, P3H2, PACSIN1, PADI4, PALLD, PAM, PARD3, PARVB, PAWR, PAX9, PCDH1, PCSK5, PDCD1, PDCD1LG2, PDGFD, PDLIM1, PEAK1, PECAM1, PEG10, PFKFB2, PHEX, PHLDA2, PIF1, PKD2, PKHD1, PKIG, PLAAT3, PLAC8, PLAT, PLCG2, PLD2, PLEK, PLEKHG3, PLGLB1, PLK1, PLPP2, PLXDC1, PLXND1, PMCH, PODXL2, POGLUT2, PON2, POU2AF1, PPFIBP2, PPP1R2C, PPP2R2B, PPP2R3A, PRDM1, PRF1, PRR5L, PRRT1, PRSS2, PRSS23, PRXL2A, PSTPIP2, PTGDR, PTGER2, PTGIR, PTHLH, PTMS, PTPN13, PTPN14, PVALB, QPRT, RAB20, RAB34, RAB38, RASD1, RASGEF1A, RASGRP2, RASSF4, RCAN2, RDH10, REEP2, RGMB, RGPD2, RGS4, RGS6, RHOC, RIMKLB, RIMS1, RIMS3, RMI2, RNASE6, RNF144A, RNF157, ROPN1L, ROR1, RORA, RORC, RTKN, RTKN2, RTP5, RUFY3, RUNX2, RUNX3, RYR1, S100B, S100Z, S1PR1, SAMD3, SATB2, SCD, SCD5, SCGB3A1, SCML1, SCNN1A, SDC4, SEMA3D, SEMA4A, SEMA7A, SERAC1, SERP2, SERPINE2, SERTAD3, SGCE, SH2D1A, SH2D4A, SHISA2, SHTN1, SIGLEC10, SIPA1L2, SIX3, SLAMF7, SLC16A11, SLC1A4, SLC27A2, SLC27A3, SLC28A3, SLC29A1, SLC2A8, SLC31A2, SLC40A1, SLC7A10, SLC9A9, SLF1, SLIT2, SMAD1, SMCO4, SMIM43, SMOX, SMPD3, SMPDL3A, SNAP47, SNTB1, SOX5, SPART, SPATA24, SPECC1, SPEF2, SPINK2, SPON1, SPRY1, ST14, ST6GALNAC1, STAC, STAM, STAP1, STAP2, STARD4, STK11, STK33, STK39, STX3, STXBP4, SUOX, SUSD4, SVIL, SYNGR3, SYT17, SYTL2, TAF4B, TAFA2, TAMALIN, TBC1D8, TBXAS1, TCEA3, TCF7, TCF7L2, TEAD1, TET1, TGFB1I1, TGFBI, TGFBR3, THBS4, TIGIT, TIMD4, TIMP1, TJP2, TK1, TKTL1, TLCD3A, TLL1, TLR9, TMCC2, TMCC3, TMEM121, TMEM200A, TMEM213, TMEM220, TMEM273, TMPRSS3, TMT1A, TNFRSF13B, TNFRSF18, TNFRSF1B, TNFRSF4, TNFRSF8, TNFRSF9, TNFSF11, TNFSF13B, TNFSF14, TNFSF9, TNIP3, TNNC1, TNS3, TOGARAM2, TOX, TOX2, TPD52L1, TRABD2A, TRIB1, TRIM73, TSC22D1, TSHR, TSPAN10, TSPAN12, TSPAN18, TTC16, TUBA3D, TUBB4A, TWIST1, TYMP, TYMS, UBE2E2, UBTD2, UCHL1, USP35, USP6NL, UTS2, VANGL1, VDR, VIPR1, VIPR2, VSIG1, WDR86, WHRN, WNT7A, WSB2, XCL1, XCL2, XXYLT1, YBX3, ZACN, ZBED2, ZBTB46, ZC2HC1A, ZDBF2, ZFP37, ZFP69, ZFYVE9, ZG16B, ZNF165, ZNF282, ZNF532, ZNF582, ZNF696, ZNF701, ZNF703, ZNF710, ZNF79, ZNF813
